Source: Rummagene, which extracts columns of genes from supplementary tables. Genes are given as human symbols even where the study used another organism, and not in the table's order.

Genes (24): CARS1, TNK2, DLEC1, CLEC3A, CD151, NUP62CL, RAB40A, RNF128, KDM3A, PTGR1, TRAK1, DCP1A, DRC3, ALS2CL, ADAMTSL1, KIAA1210, ULK4, KRT10, GNLY, CCDC180, STAMBP, DNAI7, TSGA10, SYCP2
Column: MGG3-8-e1284-s001.docx-2-Gene
Caption: the patient and his family. Primers used for Sanger sequencing are listed in Table **S1**  Table S1–S3  Click here for additional data file

Paper: PMC7336754
